Gene lists read by software from the paper's tables and supplementary files (Rummagene). Names were converted to human gene symbols, whatever the organism studied; row order is not kept.

Genes (375): A1BG, ABCC5, ABL1, ABL2, ABRAXAS1, ACVR1, ACVR2A, ADAMTS18, ADNP, AKAP7, AKT1, AKT2, AKT3, ALK, ALX4, ANTXR2, AP1S1, AP3S1, APC, AR, ARAF, ARID1A, ARID1B, ARID2, ARV1, ASH1L, ASXL1, ATM, ATP1A1, ATR, ATRX, AURKA, AURKB, AURKC, AXIN1, AXL, BAP1, BARD1, BAX, BCL2, BCL7C, BLM, BRAF, BRCA1, BRCA2, BRD2, BRD3, BRD4, BRIP1, BTK, CALR, CAMSAP2, CASD1, CBFB, CBL, CBX4, CBX5, CCDC73, CCN2, CCND1, CCND2, CCND3, CCNE1, CD274, CD3G, CD79B, CDH1, CDH26, CDK12, CDK4, CDK6, CDKN1A, CDKN1B, CDKN2A, CDKN2B, CDKN2C, CEBPA, CEBPZ, CENPV, CEP290, CHEK2, CHERP, CISD2, CKAP2, CLEC18C, CLOCK, COA7, COBLL1, CPEB2, CREBBP, CRKL, CSF1R, CTNNB1, DDR1, DDR2, DDX11, DHX9, DLC1, DNAH12, DNMT3A, DOCK3, DOT1L, DPAGT1, DPYD, DYNC1I2, EBPL, EGFR, EPHA3, EPHB4, EPPK1, ERBB2, ERBB3, ERBB4, ERCC2, ERG, ERRFI1, ESR1, ETV1, ETV4, ETV5, ETV6, EWSR1, EZH2, FABP2, FAM153A, FAM193A, FAT1, FBXL3, FBXW7, FGFBP1, FGFR1, FGFR2, FGFR3, FGFR4, FLCN, FLT1, FLT3, FLT4, FMN2, FOXD4L6, FOXL2, FRG2B, FXR1, GATA2, GEN1, GNA11, GNAQ, GNAS, GOLGA8B, GOLGA8R, GRIN3B, GTPBP2, HDAC9, HGF, HIF1A, HNF1A, HRAS, HS6ST1, HSPD1, IDH1, IDH2, IFITM1, IFITM3, IGF1R, IGF2, IL10RB, IMPA1, INO80E, IRS1, JAK1, JAK2, JAK3, KCTD16, KDR, KIT, KLRC3, KMT2A, KNSTRN, KRAS, KRT32, LIPT1, LMBRD1, LRP1B, MADCAM1, MAP2K1, MAP2K2, MAP2K4, MAP3K1, MAP3K4, MAPK1, MAPK3, MAPK8, MAX, MBD3L3, MBD3L4, MCL1, MDM2, MDM4, MED12, MEN1, MET, MITF, MLH1, MPL, MRE11, MSH2, MSH6, MTHFR, MTOR, MUC12, MUC2, MVK, MYBL1, MYC, MYCN, MYD88, MYO1A, NBN, NBPF15, NBPF9, NDUFA6, NF1, NF2, NFE2L2, NFKBIA, NGLY1, NIPA2, NKX2-1, NNAT, NOMO1, NOS3, NOTCH1, NOTCH2, NOTCH3, NOTCH4, NPEPPS, NPM1, NRAS, NTRK1, NTRK2, NTRK3, NUDT7, NUTM1, OR1D5, OR2T29, OR2T35, OR4M2, OR5B17, OR6B2, PABPC1, PALB2, PBRM1, PCBP1, PCDHB16, PCDHB4, PCMTD1, PDGFB, PDGFRA, PDGFRB, PDXDC1, PIK3CA, PIK3CB, PIK3CD, PIK3R1, PIK3R2, PMS2, POLE, PON2, PPARG, PPP2R1A, PRAMEF11, PRAMEF13, PRAMEF19, PREX2, PRIM2, PSPC1, PTCH1, PTCH2, PTEN, PTH2, PTPN11, PTPN3, RAB35, RAC1, RAD50, RAD51, RAD51C, RAD51D, RAF1, RARA, RASA4, RB1, RBBP8, RET, RFX5, RGS12, RHEB, RHOA, RICTOR, RNF222, RNF43, ROS1, RPN1, RRN3, RSPO1, RSPO2, RUFY2, RUNX1, SAA2, SAFB2, SCAF4, SEC63, SF3B1, SF3B5, SLC23A2, SLC60A2, SLC71A1, SMAD2, SMAD4, SMARCA4, SMARCB1, SMO, SPATA31A6, SPOP, SPRR3, SRC, SSTR4, STAMBPL1, STAT3, STAT6, STAU2, STK11, SULT1A1, SULT6B1, SYCP1, SYK, SYNJ2, TAS2R19, TAS2R31, TBC1D3E, TCAF2, TCF7L2, TEAD2, TERT, TET2, TIMM23, TMEM14B, TMEM60, TMPRSS13, TMPRSS2, TNPO1, TOP1, TOP2A, TP53, TPSAB1, TPSD1, TSC1, TSC2, TVP23A, U2AF1, UPK3BL1, VHL, WDR55, WDR87, WT1, XAB2, XPO1, XRCC2, ZBTB7C, ZFP37, ZMYM2, ZNF141, ZNF518A, ZNF563, ZNRF3
Column: sj-xlsx-2-ccx-10.1177_10732748221096842.xlsx-Supplementary_Table_S2-Supplementary_Table_S2_Covered_gene_list_for_panels_used_in_this_study
Caption: Supplemental Material - Clinicogenomic Characteristics and Treatment of Young-Onset Colorectal Cancer Patients Treated With Palliative Therapy in Real-World Practice  Click here for additional data file

Genes (321): A1BG, ABCC5, ABL1, ABL2, ABRAXAS1, ACVR2A, ADAMTS18, ADNP, AKAP7, AKT1, AKT2, AKT3, ALK, AP1S1, APC, AR, ARAF, ARID1A, ARID1B, ARID2, ARV1, ASH1L, ASXL1, ATM, ATR, ATRX, AURKA, AURKB, AURKC, AXIN1, AXL, BAP1, BARD1, BAX, BRAF, BRCA1, BRCA2, BRD2, BRD3, BRD4, BRIP1, BTK, CASD1, CBFB, CBL, CBX4, CCDC73, CCND1, CCND2, CCND3, CCNE1, CD274, CD3G, CDH1, CDH26, CDK12, CDK4, CDK6, CDKN1A, CDKN1B, CDKN2A, CDKN2B, CDKN2C, CEBPA, CEBPZ, CENPV, CHEK2, CIC, CKAP2, CLOCK, COBLL1, CPEB2, CREBBP, CSF1R, CTNNB1, DDR1, DDR2, DDX3X, DLC1, DNAH12, DNMT3A, DOCK3, DOT1L, DPAGT1, DPYD, DYNC1I2, EBPL, EGFR, EPHA3, EPHB4, EPPK1, ERBB2, ERBB3, ERBB4, ERCC2, ERCC4, ERG, ERRFI1, ESR1, ETV1, ETV4, ETV5, ETV6, EWSR1, EZH2, FANCA, FANCB, FANCC, FANCD2, FANCE, FANCF, FANCG, FANCI, FANCL, FANCM, FBXL3, FBXW7, FGF19, FGF4, FGFBP1, FGFR1, FGFR2, FGFR3, FGFR4, FLCN, FLT1, FLT3, FLT4, FMN2, FOXL2, FRG2B, FUBP1, FXR1, GATA2, GEN1, GNA11, GNAQ, GNAS, GRIN3B, GTPBP2, H3-3A, HDAC9, HGF, HLA-A, HLA-B, HLA-C, HLA-DRB1, HNF1A, HRAS, IDH1, IDH2, IFITM1, IFITM3, IGF1R, IGF2, IMPA1, INO80E, IRS1, JAK1, JAK2, JAK3, KCTD16, KDR, KIT, KLF4, KMT2A, KNSTRN, KRAS, KRT32, LIPT1, LRP1B, LTK, MADCAM1, MAP2K1, MAP2K2, MAP2K4, MAP3K1, MAP3K4, MAPK1, MAPK3, MAPK8, MAX, MCL1, MDM2, MDM4, MED12, MEN1, MET, MITF, MLH1, MPL, MRE11, MSH2, MSH6, MTAP, MTOR, MVK, MYC, MYCN, MYO1A, NBN, NF1, NF2, NFE2L2, NFKBIA, NIPA2, NKX2-1, NNAT, NOS3, NOTCH1, NOTCH2, NOTCH3, NOTCH4, NRAS, NTRK1, NTRK2, NTRK3, NUDT7, NUTM1, OR4M2, PABPC1, PALB2, PARP1, PBRM1, PCBP1, PCDHB16, PCMTD1, PDGFB, PDGFRA, PDGFRB, PIK3CA, PIK3CB, PIK3CD, PIK3R1, PIK3R2, PMS2, POLE, PPARG, PPP2R1A, PREX2, PRIM2, PTCH1, PTCH2, PTEN, PTPN11, RAC1, RAD50, RAD51, RAD51C, RAD51D, RAF1, RARA, RASA4, RB1, RBBP8, RET, RGS12, RHOA, RICTOR, RNF43, ROS1, RSPO1, RSPO2, RUFY2, RUNX1, SDHA, SDHB, SDHC, SDHD, SEC63, SETD2, SF3B1, SLC23A2, SLC60A2, SLC71A1, SLX4, SMAD2, SMAD4, SMARCA4, SMARCB1, SMO, SOX2, SOX9, SPOP, SPRR3, SRC, SSTR4, STAMBPL1, STAT3, STAU2, STK11, SULT6B1, SYK, SYNJ2, TAS2R19, TAS2R31, TCF7L2, TEAD2, TERT, TET2, TMEM60, TMPRSS13, TMPRSS2, TOP1, TOP2A, TP53, TPSD1, TSC1, TSC2, U2AF1, UBE2T, VHL, WDR55, WDR87, WT1, XPO1, XRCC2, ZFP37, ZNF141, ZNF563, ZNRF3
Column: sj-xlsx-2-ccx-10.1177_10732748221096842.xlsx-Supplementary_Table_S2-Unnamed_1

Paper: PMC9087235
